Paper: PMC5760205
Source: Rummagene, which extracts columns of genes from supplementary tables. Genes are given as human symbols even where the study used another organism, and not in the table's order.

Column: elife-30274-fig2-data1.csv--Gene
Caption: A list of all Reporter CodeSets and their expression values (transcripts/cell) are available at **Figure 2—source data 1**  List of Reporter CodeSets and gene expression values
Genes (1311): CSF1, MYCN, CD160, ELP1, CD5, SIK1, NEK10, SOCS3, HCK, IL1RAP, LCK, PTPN22, PPARG, IL20, ATM, CD99, FASTKD2, GUCY1A2, IRF4, ERBB4, PDK1, TIAM1, CDK16, HLA-DRB3, SPTAN1, TGFB1, HLA-B, THY1, IDO1, ICOSLG, PAK6, LTA, CLEC4E, B3GAT1, CDK8, STK4, CAMK4, NRBP2, CUBN, YES1, BRD3, PRKAR1A, ABCB1, BCL6, BST1, HLA-DMB, FASTK, CD8A, CXCR1, NEK6, MAP3K5, CD276, MAP3K8, CIP2A, DHX36, PDCD1, EEF1A2, BTK, IL19, TRIM28, KLRF2, MAP4K1, SSTR1, TRPM7, LTB4R, CNR2, IL1R2, LDHAL6B, SLC39A6, MAPK7, RPS6KA4, GATA3, TFRC, SPP1, TRAF2, AHR, IFI16, FLT4, CUL9, DPP4, HLA-DPB1, TSSK3, PIK3R5, TLR3, LTK, CDC42BPA, CDK20, AXL, AICDA, GAK, ROS1, PRKCA, MARK1, PRKD2, PPIA, DUSP4, FADD, C9, MAPK3, HERC4, IKZF1, OBSCN, SRC, CASK, SIK2, CAD, KSR2, PRKCZ, IDH2, BCAP31, C4BPA, MOS, POLR2A, CDC42BPB, EEF1G, IL18R1, TAP1, MAST2, IL1A, STK24, RIOK3, CD2, ULK1, PAN3, TEK, SCYL3, GRK4, CIITA, CCND3, TRIM43, FOXP3, MME, NFKB2, TLR2, DDX5, MAPK6, ERBB2, TRRAP, EPHB6, POLD2, IL1R1, VHL, BMI1, WNK3, PRKD3, CD55, BRSK2, HSPB8, GBP1, CD83, UBE2L3, STRADB, TSSK1B, STK32B, C1R, HKDC1, LY96, STK16, CCL3, IL13RA1, GUCY2C, STK38L, CLK3, CCL19, TBK1, HNF1A, GRK5, ILF3, IL6ST, TLR4, RIPK3, MAP3K7CL, PSMB8, MAPK10, PTGS2, CD8B, PIP5K1A, CDK15, MS4A1, NOS2, PRKCG, SGK2, SOCS1, NUCLEOLIN, CDKL2, STK11, RPS6KA3, EIF2AK3, TAPBP, CHEK2, SDHD, C1QA, CXCR6, HIPK4, XCR1, FKBP5, CCNB1IP1, BTLA, ACVR2B, HASPIN, NFATC3, COQ8B, EBNA1BP2, PTCH1, BMP2K, C8B, STK32A, KDSR, ITGB2, LILRA4, PEBP1, ARAF, PTK7, BCL3, CD53, SLAMF6, CDK18, TTBK2, PIGR, ROBO2, CCL13, MAP3K3, ACLY, VEGFA, AKT1, KAT6A, GNAS, C17orf75, CEACAM1, CALCR, ACVRL1, CAMKK2, EPHB3, NOTCH1, PIKFYVE, ABCF1, BMX, PLAAT4, CDC7, MAGI1, GPR19, NFATC2, CAMK2G, IFNAR1, PIK3CD, IL22RA2, INPP4A, LILRA3, KRAS, FGR, GUCY2D, DAPK2, LILRA1, RRP1B, LILRA5, KIR3DL2, SKI, TAP2, IRF3, DSTYK, SLC2A1, PIK3C2B, RPS6KB2, DGKZ, RPIA, TP53, BRCA2, CIT, AURKA, CD24, STING1, ITGA6, PDPK1, TNFRSF10C, CXCL2, PRKDC, RUNX1, RPS6KB1, DLAT, LRRK2, DDR1, CEACAM8, COQ8A, SGK1, FLNB, TNFSF10, TNFRSF4, FRK, DCLK2, MYLK4, HIPK2, MARK4, LAG3, ROR2, CCL8, CLEC4A, C6, MAT2A, IFNAR2, CCL24, CD7, SDHB, NTRK1, BRSK1, PLK4, CCR2, KMT2C, IL17A, KLRC1, MAP3K14, PGLS, SMAD2, MALT1, HFE, LRP1B, CR1, IL22, ADCK5, DEFB1, PTGER4, CD59, BRAF, CD4, EPHA10, SBK2, CCL26, FGFR1, STAT1, IRF7, STK38, TBCK, PKMYT1, KDR, CILK1, STK36, TNF, CANT1, TRIM10, RPS6KA5, LAIR1, KLRD1, CSF2RB, DDR2, CCL18, DLG1, MAPK11, CRKL, NT5E, SLC52A2, IL17B, MAF, BATF3, MITF, GRK2, STRADA, NRK, ZBTB16, TNFAIP3, WEE1, TLR9, CASP8, NCR1, TRIM8, DNMT3A, CDKN2A, RPS6KA6, LMTK2, PFKFB2, KLRG2, ETNK2, LIMK2, CTSS, SNRK, PAICS, TNFRSF1B, CDKL5, AK2, TGFBI, SUCLG2, MAPK12, TBL3, ITPKB, CD40, ITK, PIK3R4, KIR3DL1, MAPK14, CLEC7A, GPR35, FCGR2A, WEE2, FCAR, GNLY, PRKCQ, HRH1, EPHB4, IL1B, HLA-DQA1, C1QBP, IL23R, BIRC3, ERN1, CD209, FBXW7, IFNB1, STAT3, TRIM41, PRAG1, GZMK, MPL, STK25, INSR, TRIM59, CD48, RET, CERT1, MAP2K5, TRPM6, CDKL3, TKTL2, DYRK2, PKN2, NEK9, LGR5, MYLK3, TNFRSF11A, CSNK1A1L, MAPK9, FASTKD1, MATK, GPI, CALM3, MYO3B, EGR2, GBP5, SELPLG, XCL1, IL36R, IL16, GLS2, EDNRB, SNX16, VRK2, IL2RA, SDHA, GRM5, MAPKAPK3, DDX21, SELL, LLGL2, FLT1, ERBB3, TNFRSF17, MINK1, BCKDK, BRD7, PIP4K2A, CEBPB, PHKG1, B2M, CD44, DCLK3, CSNK1D, SH2D1A, CRADD, TLR7, CSNK1G3, CSF1R, TNFRSF13C, EPHA8, TYRO3, SDHC, CR2, CD22, ZAP70, WNK2, CFI, IFNG, IL7R, MX1, EIF2AK1, CSNK2A1, JAK1, LMTK3, EBI3, EPHA6, DYRK1B, MAPKAPK2, HACE1, MAP2K7, STKLD1, TAF1, PKDCC, FH, RPS6KC1, NCF4, PSMB7, INSRR, TRAF1, ALAS1, SIK3, CASP3, LRRK1, RIOK1, NEK7, MR1, CD163, CCND1, IRAK4, ALK, SELE, TXK, IL12A, CSNK2A2, POLR2H, CXCR2, MAP3K13, PIM2, CD79A, PDE4DIP, ITGAX, HLA-DPA1, ULK2, CXCL9, NTRK3, TAGAP, FN3KRP, RIPK4, C7, CCL5, SMAD4, MAP4K2, MASTL, AIRE, IL5, CIB4, ATG12, MAP4K4, PTAFR, EPHA7, STK17A, IL9, CDKL1, KLRF1, TESK1, CDK14, KSR1, NOD1, SYK, TCF4, MRGPRX3, TNFSF4, EZH2, SPEG, CAMK2A, PLXNB2, TNFSF12, DDAH2, GUSB, TRAF3, TRIM24, P2RY2, HLA-C, PEAK1, TLR5, PSMB9, CMKLR1, PRDM1, TLR8, CARS1, DEFB103B, LIMK1, MUSK, GATA1, PPBP, IL13, ITGAE, ALPK3, PRP4K, MYLK, TSSK2, STAT5B, TRIM39, PDK3, GZMB, GPRC5D, ATG7, POU2F2, GPHRA, KLRK1, RSPO3, C5, MAP3K9, MYLK2, HK1, CLEC5A, BATF, CCL22, ICOS, TMEM97, CEACAM6, FES, ATG5, LILRA2, IKBKE, VCAM1, KLRC4, MAPK1, NFKBIA, TTK, FASN, CAMK1, IKZF2, TOLLIP, MASP2, LMTK1, CTSC, NPR1, HOXB7, ANKK1, EEF2K, TRIM26, SCYL2, ADA, MAST3, PKHD1, PYCARD, PRF1, EPHA4, TIRAP, CLTC, IL18RAP, SMAD5, PDGFRB, NLRP3, TRAF6, CD82, WNK4, LRP8, ICAM2, MST1R, UCHL3, INPP4B, AURKB, NF1, TFDP1, MAK, MYCL, TNK2, MTOR, CCL7, NEK5, PXK, CSNK1G2, GRK3, NOLC1, ABL1, CTSG, PAK2, PINK1, AKT2, PRKCI, LIF, CDK2, PDCD1LG2, PIK3CA, ATR, POMK, APC, IL10, IL12B, NEK11, SMARCB1, CDK3, TLK2, TNNI3K, IL12RB1, PSKH1, ATG16L1, DAPK3, CSNK1G1, ITPK1, JUN, DCLK1, TNFRSF8, PLK2, AHCY, IL17F, ULK3, MAP3K12, TRIM65, TIE1, MARCO, PAK5, NTRK2, IFNL1, UCK2, STK3, YAP1, PRKCH, IL33R, MAP3K2, CHKA, S100A9, PBK, TNFRSF14, CCL2, MSH6, IFNA2, TNFSF13B, KLRG1, STK10, EIF2AK2, RRS1, TSHR, PALS1, ATG10, SIX4, CLK4, STK26, PRKCD, RAG2, VRK1, IL10RA, BAP1, TRIO, TP53RK, H6PD, IL21R, ACVR2A, NEK4, SMG1, SEPTIN9, ADGRG7, MYD88, JAK3, ETS1, PDXK, FLT3, CDKL4, LGR4, CD274, NPM1, LYN, DBN1, SUZ12, IGF2R, MKNK2, LDHA, CAMK2D, MAP3K19, MYC, AMHR2, CD1A, TNIK, AURKC, IFNGR1, CFD, GPR162, S100A8, HRAS, CD27, NRBP1, ICAM3, SCYL1, CTNNB1, BRCA1, ICAM5, NTPCR, CLU, ME1, SH3BP5, TUBB, PAX5, CCL23, KLRC3, PRKACB, STK32C, IRF1, ARHGDIB, HNRNPA2B1, PTK2B, ADCK1, RPL19, PALB2, HLA-DQB1, ULK4, CCR7, KLRB1, CSNK1A1, IRF5, CD6, LILRA6, ITLN1, MAP2K3, TYK2, CCL4, DLST, BRD1, RIPK1, DYRK4, MET, FER, CDK1, TSSK4, CDK17, GPHN, LILRB5, CSF3R, RNF2, GFI1, TNFSF11, RNASEL, PDIK1L, TNFAIP6, LDHB, BAX, BCL10, CHUK, CYBB, PGK1, CSK, APP, IFNL2, IRF8, FASTKD5, C1S, CFB, EPHA5, PLK1, STK31, GSK3A, IL6R, PANK3, GRK6, GZMA, IFIH1, ITGAM, LPAR1, SLK, EGR1, MAP4K5, CDK4, IL1RN, BMPR1A, RPS6KA1, UHMK1, CD70, CD79B, IRAK2, ERN2, MAP3K15, NFKBIZ, CD96, XBP1, ACSL6, TICAM1, PRKG2, PAFAH1B2, ARG2, MASP1, TTL, CCR8, TAOK3, PLA2G2A, PRKAA2, MAP3K6, NOD2, TRIM5, LILRB2, DYRK3, PIM3, BCR, MAST4, DEFB4A, PNCK, IL15, BRD4, CDK7, MAPKAPK5, LILRB3, MAPK13, SGK3, LTF, CDK19, TESK2, BRDT, EPHA3, ACKR3, ATF2, FASTKD3, HPRT1, C2, KIR3DL3, CD164, VTN, IFI35, PRDX4, PDGFB, STK39, WNK1, ITGA2B, RORC, RHOH, PYCR1, CX3CR1, BMPR2, RPL23, TRIM37, CPNE3, MBP, G6PD, TGFBR3, TRIB1, IL27, CD3E, MAP2K4, LILRB1, MAP2K1, RIPK2, SLC16A1, CDK11A, NLK, MAP3K10, DEFB103A, MIF, PDK4, TEX14, POLR1G, IL7, CDK10, PKN1, CD14, STK35, SMO, CCR10, CCRL2, PTPN2, IRGM, ITGA5, TSSK6, CCL11, IL32, SBK1, STAT6, HUNK, CD19, P2RY8, NCAM1, HLA-DRA, CHEK1, PANK4, HLA-DOB, CXCL10, NFATC1, PTEN, ALPK2, PHKG2, LTBR, GNAQ, EPHA1, EXOSC7, CXCL12, MAPK8, BCL2L11, CXCR3, IL2RG, MYH9, ACVR1, PTK6, MERTK, SMAD3, MAGI2, BCL2, CAMP, IRAK3, CXCL8, MAPK4, ABL2, ITGA4, CD86, RPN1, MAP2K2, NADK, MELK, EPHB2, KHK, S1PR1, PIK3R1, CAMKV, TRIM27, CCL16, CCL20, TNFSF8, CSNK1E, CDK9, DMPK, CISH, CD74, GPR183, TAOK2, CD247, CSF2, SERPING1, NME1, PRKD1, LATS2, HSPE1, PDK2, NUAK1, TIGIT, CCL15, TAL1, IL23A, EGFR, PLK3, CLEC6A, EPHB1, LEF1, TTBK1, IL11RA, CD58, PTPN11, HLA-A, SRMS, IL21, KALRN, PAK1, VRK3, STAT5A, PSMC2, PASK, CAMK2B, CLK1, BRD8, STAT4, PFKP, CXCL1, NEK3, PRKAR2A, TRAF4, CD81, BUB1B, TNFSF15, NFIL3, FGFRL1, MAP3K20, FCSK, NF2, CASP2, RAF1, TRIM33, NUAK2, EOMES, PSMD7, FCGR2B, RB1, EPHA2, XYLB, PSMB10, ALPK1, EIF2AK4, TGFBR1, HAMP, MEN1, C8A, MAP3K11, CDK13, RYK, MSH2, PECAM1, COX6C, PRKCB, CDK6, PRKCE, TBP, CAMK1G, PIM1, ROCK2, POLR1B, MRPL3, CSNK2B, ITLN2, TBX21, PI4K2B, MKNK1, STK40, PAK4, BUB1, CD244, PLAU, FN1, IL3, KIT, PSKH2, TKT, SLAMF1, GSK3B, JAK2, MAP3K1, CASP10, PML, ACVR1C, SRPK2, ROBO1, SIGIRR, CEBPA, IKZF3, SBK3, HLA-DRB1, BLNK, TSC1, TBX22, CFP, ABCE1, IL2, IFITM1, CAMKK1, PIK3R2, OXSR1, RELB, HIPK1, PFKFB3, STAT2, MAP4K3, CD36, SLAMF7, NOTCH2, CDH1, ATIC, NEK8, CD1D, GAPDH, IKBKB, TRAP1, PRKAA1, BID, IKBKG, CDKN1A, AIMP2, C3, ILK, MAP2K6, MSR1, GUCY2F, CD46, CD34, LTB4R2, ADAMTSL3, ACO1, GP1BB, MRC1, NPR2, PRKG1, MBL2, TRIB3, MAPK15, MAP3K7, NCK2, EXOSC10, FASTKD4, SEPTIN5, ENTPD1, PRKX, SUFU, LILRB4, GRK7, TGFBR2, RAG1, LGALS3, STYK1, CASP1, LAMP3, TRAF5, PPAT, CDK12, FGFR2, GRK1, LATS1, ROR1, CREBBP, ACVR1B, IL4R, TEC, MOK, CXCR4, TLR1, IGF1R, LCP2, TAOK1, ITGB1, AR, MUC1, GMPS, PKN3, MDH2, ICAM1, IL6, CDC42BPG, CS, TNFRSF13B, NRAS, DDX6, MAP3K4, BRD2, LDHC, STK33, MC1R, CXCL13, IARS1, CD28, HLA-DMA, AKT3, PSMB5, ICAM4, ZEB1, ADCK2, TRIB2, HECTD3, FCER1A, BST2, CCR6, FAS, CDH5, PDP1, STK17B, FYN, FGFR4, CFH, TTN, HUS1, MAX, ITGAL, PDGFRA, MAST1, SRPK3, CD9, DAPK1, ANGPTL4, CD3D, TNK1, TNFRSF9, RTRAF, PDCD2, PTPN6, ARG1, IL2RB, KLRC2, TPR, CD80, BLK, BMPR1B, C1QB, CARD9, RPS6KL1, CX3CL1, IL26, MCL1, DCK, DYRK1A, KCNJ2, FGFR3, IDH1, SLC39A14, CXCL11, HAVCR2, PAK3, FCER1G, TAF1L, IL4, RANBP1, IL18, OAZ1, ME3, HIPK3, MARK3, C8G, MYO3A, LITAF, CAMK1D, PLAUR, NEK1, RIOK2, MYH1, LLGL1, CDK5, IFIT2, IRAK1, MARK2, ROCK1, CXCR5, PLA2G2E, RAD51B, PTK2, AK3, CCR5, CD40LG, RPS6KA2, CLK2, SRPK1, FCGRT, NEK2, PRKACA, PRKACG, TLK1, CCR1, BRD9, AAK1, WHR1, TCF7, MLKL
